Paper: PMC6912112
Source: Rummagene, which extracts columns of genes from supplementary tables. Genes are given as human symbols even where the study used another organism, and not in the table's order.

Column: JVI.01418-19-s0001.xlsx-SuppTable3-Cytokine-Supplemental_Table_3_-_Cytokine_levels_in_plasma_of_control_n_57_iciHHV-6A_n_28_and_iciHHV-6B_n_27_individuals
Caption: Supplemental file 2
Genes (8): IL17A, IL5, IL4, IL2, IL6, IL13, TNF, IL10
